Source: Rummagene, which extracts columns of genes from supplementary tables. Genes are given as human symbols even where the study used another organism, and not in the table's order.

Genes (90): ABCB1 B2M BAX BCL2 BCL2L1 BCL3 BMP2 BMP4 C3 C4A C4BPA CASP4 CCL13 CCL4 CCL5 CCR5 CCR7 CD14 CD209 CD274 CD3G CD40 CD69 CD80 CD86 CFLAR CR2 CRP CSF1 CSF2 CTSB CXCL10 CXCL2 CXCL3 CXCL9 F11R F8 FAS FASLG FCER2 GATA3 GZMB HLA-DQB2 HLA-DRB1 ICAM1 ICOS IFNB1 IFNG IGK IL10 IL12B IL15 IL17A IL1B IL1RN IL2 IL23A IL27 IL2RA IL6 IRF1 IRF4 KIT LEF1 LTA MMP9 NOD2 NOS2 PLAU PRF1 PRKCD PSMB9 PTX3 RAG1 RELB SELP SERPINE1 SOD1 STAT5A TAP1 TICAM1 TLR2 TLR9 TNF TNFAIP3 TNFRSF1B TNFSF10 TNFSF13B TRAF1 TRAF2
Column: 1742-2094-11-21-S1.docx-0-Vehicle_vs_iso
Caption: complement proteins, immunological receptors, and transcription factors (for the complete list, see Additional file **1**)  Additional file 1Table S1. Genes screened for in the qPCR-array for each treatment condition. Significant changes in upregulation (P <0.05) are marked in red, significant downregulation in green (P <0.05), and unchanged genes in yellow versus vehicle. For clarity, genes with a significant change have been put alphabetically at the beginning of the table followed by unaltered genes in alphabetical order. Table S2. Primer sequences used for RT-qPCR. Figure S1. Representative plots illustrating lymphocyte gating. Figure S2. Representative plots illustrating myeloid gating. Figure S3. Leucocyte subsets plotted as median with interquartile range for the different treatment conditions. Statistical analysis was performed with a Kruskal-Wallis test with Dunn’s post-hoc for multiple comparisons (* = P < 0.05). Abbreviations: Natural Killer (NK) cells, Natural Killer T (NKT) cells, CD4 + CD8+ double positive (DP) T cells, CD4-CD8- double negative (DN) T cells  Click here for file

Genes (20): ABCB1 BCL3 C3 CCL5 CSF1 CSF2 CXCL2 CXCL3 FAS ICAM1 IL15 IL1RN IL6 LEF1 PLAU PSMB9 PTX3 TAP1 TNFAIP3 TRAF1
Column: 1742-2094-11-21.nxml--Unnamed_0
Caption: control for genomic DNA contamination is furthermore included and a conventional ∆∆Ct analysis using **1**  Genes showing crosstalk between the β 2 -adrenergic and TNF-α triggered pathwaysGENEA20ABCB1C3CCL5CSF2CXCL2CXCL3ICAM-1IL-6LEF1PSMB9PTX3VCAM-1BCL3CSF1FASIL15IL1RNPLAUTAP1TRAF1

Paper: PMC3942172
